Gene lists read by software from the paper's tables and supplementary files (Rummagene). Names were converted to human gene symbols, whatever the organism studied; row order is not kept.

Genes (10): CCL18 MRC1 CD163 CSF1 GAPDH IL4 CCL22 IL10 IL13 CCL17
Column: 12964_2020_557_MOESM1_ESM.docx-1-Table_S2_The_sequences_of_the_primers_for_RT-qPCR
Caption: computed by using 2-ΔΔCt method. The sequences of all primers are listed in Table **S2**  Additional file 1: Table S1. Correlation between the density of macrophages and clinicopathologic parameters (n = 63). Table S2. The sequences of the primers for RT-qPCR. Figure S1. Wnt5a+ TAM is significantly associated with prognosis in CRC patients. (a) Representative IHC staining of Wnt5a in CRC sample. Bar = 100 μm. (b) Wnt5a+ TAMs expression was significantly elevated in primary CRC tissues compared with normal colorectal tissues. Error bars, SEM. Statistical analysis was conducted using one-way ANOVA. (c) Correlation analysis between Wnt5a+ TAMs expression and RFS of CRC patients. (d) Correlation analysis between Wnt5a+ TAMs expression and OS of CRC patients. (e) Association of TAMs expression with RFS of CRC patients. (f) Association of TAMs expression with OS of CRC patients. ***P < 0.001. Figure S2. (a) Relative expression of Wnt5a mRNA in M0, M1, M2 macrophages and TAMs cocultured with HCT116 or DLD-1. Error bars, SEM. (b) Western blot analysis of Wnt5a expression in CRC cell lines and CRC cell lines co-cultured with macrophages. (c) Western blot analysis of the level of p-CaKMII in Wnt5a-treated M0 macrophages. All experiments were performed in triplicate. Statistical analysis was conducted using one-way ANOVA. ns, not significant. ***P < 0.001. Figure S3. Wnt5a does not directly influence the malignant biological behavior of CRC cells. (a) RT-qPCR analysis of Wnt5a expression in SW480 cells transfected with sh-Wnt5a or sh-NC. (b) CCK-8 assay analysis of cell viability in SW480 cells transfected with sh-Wnt5a or sh-NC. (c) Representative photographs and quantification of clone formation assay in SW480 cells transfected with sh-Wnt5a or sh-NC. Bar = 0.5 cm. (d) Transwell migration assay analysis of SW480 cells transfected with sh-Wnt5a or sh-NC. Bar = 200 μm. (e, f) CCK-8 assay analysis of cell viability in HCT116 or DLD-1 cells treated with Wnt5a. (g, h) Representative photographs and quantification of clone formation assay in HCT116 or DLD-1 cells treated with Wnt5a. Bar = 0.5 cm. (i, j) Transwell migration assay analysis of HCT116 or DLD-1 cells treated with Wnt5a. Bar = 200 μm. Error bars, SEM. All experiments were performed in triplicate. Statistical analysis was conducted using Student’s t test. ns, not significant. *P < 0.05. ***P < 0.001. Figure S4. (a) RT-qPCR analysis of Wnt5a expression in M0 macrophages, TAMs and TAMs transfected with sh-Wnt5a or sh-NC. Error bars, SEM. (b) Western blot analysis of Wnt5a expression in M0 macrophages, TAMs and TAMs transfected with sh-Wnt5a or sh-NC. All experiments were performed in triplicate. Statistical analysis was conducted using one-way ANOVA. ns, not significant. ***P < 0.001

Paper: PMC7106599
